Paper: PMC3608096
Source: Rummagene, which extracts columns of genes from supplementary tables. Genes are given as human symbols even where the study used another organism, and not in the table's order.

Column: 1471-2164-14-191.nxml--Gene; 1471-2164-14-191.pdf-2-Gene
Caption: on the WES analysis of four affected and four unaffected family members, we identified **1**  Nonsynonymous SNVs and indels identified in patients but not in non-symptomatic family membersMED12LVEPH1CWF19L2CEP164OR6T1OR8G5ROBO3SKA3NECAB2DPEP1ACTG1
Genes (11): NECAB2 CEP164 MED12L SKA3 ROBO3 ACTG1 VEPH1 OR8G5 OR6T1 DPEP1 CWF19L2
